Source: Rummagene, which extracts columns of genes from supplementary tables. Genes are given as human symbols even where the study used another organism, and not in the table's order.

Genes (9): DOT1L EP300 EZH2 JAK2 KAT5 KAT6A KMT2A PRMT1 PRMT5
Column: v1.xml-Table_1-Writers

Paper: PMC5555405
